Gene lists read by software from the paper's tables and supplementary files (Rummagene). Names were converted to human gene symbols, whatever the organism studied; row order is not kept.

Genes (13): BATF3, FLT3, XCR1, ZBTB46, IRF8, CX3CR1, CSF1R, RPS24, GAPDH, IRF4, MERTK, MAFB, KLF4
Column: fimmu-11-553859.nxml--Target_mRNA
Caption: genes using iTaq universal SYBR green one-step kit (Bio-Rad, Spain) and the adequate primers (**Table 2**)  Primers used for RT-qPCRRPS24GAPDHFLT3XCR1FCeR1αITGAM (CD11b)ITGAX (CD11c)IRF4IRF8BATF3ZBTB46CD64 (FCGR1A)CSF1RMAFBMERTKCX3CR1KLF4MGL2

Paper: PMC7580533
